Paper: PMC2576264
Gene lists read by software from the paper's tables and supplementary files (Rummagene). Names were converted to human gene symbols, whatever the organism studied; row order is not kept.

Column: 1471-2105-9-416.nxml--Gene_Symbol
Caption: the top 10 genes extracted by optimal multi-scale ICA method are listed in Table **6**  Top 10 genes selected by the proposed multi-scale ICA on Rsf-1-induced microarray dataFOSBFOSCCL20STIP1CD69IL8HSP90AB1EGR1CDK2VIL2
Genes (10): CCL20, STIP1, HSP90AB1, EGR1, FOS, CD69, FOSB, EZR, CDK2, CXCL8
